Paper: PMC7033215
Source: Rummagene, which extracts columns of genes from supplementary tables. Genes are given as human symbols even where the study used another organism, and not in the table's order.

Column: 41368_2019_70_MOESM1_ESM.docx-0-Gene_Symbol
Caption: After excluding genes with low counts (see the “Materials and methods” section), **1**  Supplementary Tables and Figures
Genes (402): A2ML1, ABCA12, ABCA13, ABCA8, ABHD5, ACER2, ACKR5, ACTR3C, ACVR1C, ADAM28, ADAMTS2, ADAMTS20, ADAMTS3, ADAMTS4, ADD2, ADGRG6, ADH1B, ADH1C, ADRB2, AGBL1, AGMAT, AHSP, ALDH1A1, ALDH1L1, ALDH4A1, ALOX12, ANGPTL2, ANGPTL4, ANXA3, ANXA8, ANXA8L1, APLP1, APOBEC3A, AQP1, AQP3, AQP7, ARAP2, ARHGEF19, ARSJ, ASPN, ATG9B, AVPR1A, AXDND1, AXIN2, AZGP1, B4GALNT1, BBOX1, BHMT2, BMP5, BNIPL, BPI, C1QTNF2, C1orf116, C3, C3orf70, CA1, CACNG4, CALN1, CAMK1D, CAPNS2, CCDC3, CCL28, CD80, CDA, CDCP1, CDH1, CDH3, CDH7, CDHR1, CDS1, CEACAM1, CEP152, CERS3, CHI3L2, CHL1, CHRD, CHRDL1, CLCA2, CLCA4, CLDN1, CLDN7, CLEC2B, CLXN, COL16A1, COL17A1, COL5A1, COL6A2, COL9A2, CRNN, CRY1, CSMD1, CSMD2, CSTA, CXADR, CXCL1, CYP4F12, CYS1, DDIT4L, DHRS3, DHRS9, DMKN, DNAH6, DPF1, DSC2, DSC3, DSG2, DSG3, DSP, EHF, ELOVL2, EPHA1, ESRP1, EVPL, F11R, F2RL1, FABP4, FABP5, FAIM2, FAM110C, FAT2, FAXC, FBXL7, FCGR3A, FDCSP, FERMT1, FGD4, FIG4, FLNC, FMO1, FMO2, FREM2, FRRS1, FSIP2, G0S2, GABRD, GABRE, GABRG3, GAD1, GBP6, GCLC, GJB2, GJC1, GPD1, GPR88, GPRC5A, GPX3, GRHL1, GSDMC, GUCY1A2, HBD, HCN2, HOOK1, HOPX, HOXD9, HPX, HSPA12B, HTR7, IGDCC3, IGFN1, IGSF10, IKZF2, IL18, IL1RN, IL20RB, IMPA2, INA, INSYN2B, IRF6, ITGB6, ITPKA, JCHAIN, JPH4, KCNA1, KCNA2, KCNJ6, KIF26B, KLF15, KLF5, KLKB1, KLRF1, KRT1, KRT13, KRT14, KRT15, KRT16, KRT19, KRT5, KRT6A, LAD1, LAMA3, LAMB3, LAMC2, LCN2, LGI4, LIPE, LMNA, LOXL2, LRP2, LRRC8D, LRRK2, LRRTM1, LTF, LURAP1L, LVRN, LYPD3, MACC1, MAL, MAP3K9, MARVELD1, MATCAP2, MDGA2, MGST1, MICAL2, MLXIPL, MME, MMP12, MMP14, MMP19, MMP2, MPZL2, MPZL3, MT-ND5, MTARC1, MYADM, MYCN, MYH14, MYO5B, NANOS1, NAT14, NECAB1, NECTIN4, NFATC2, NHERF1, NHLH2, NIPSNAP3B, NPFFR1, NPR3, NQO1, NSG1, NTF3, NUP210L, NXN, ODAM, ODAPH, OGFRL1, OLFM2, OR51E1, OSGIN1, P3H3, PADI4, PAEP, PAIP2B, PALM3, PAQR5, PARD6B, PCDH11X, PCK1, PDCD1LG2, PDE8B, PDK4, PDLIM3, PDZK1IP1, PERP, PFKFB1, PIANP, PITX1, PITX2, PKP1, PKP2, PLAT, PLBD1, PLEKHA7, PLEKHG4, PLEKHG6, PLIN1, PLPP3, PLS1, POLR2J2, POSTN, PPFIA3, PPIP5K1, PPM1L, PRLR, PROB1, PROM2, PRRG4, PRSS12, PRXL2A, PSD2, PTGER3, PYGL, RAB3B, RALGPS2, RASA4, RASSF10, RBP1, RGS4, RHCG, RIPPLY2, RORA, S100A12, S100A2, S100A8, S100A9, S100B, S100P, SACK1B, SACK1F, SAMD4A, SAMD9, SCEL, SCN4B, SDK2, SEMA3A, SERPINB5, SFN, SH2D1B, SH3PXD2A, SHISA6, SIGLEC14, SIK3, SLC12A1, SLC19A3, SLC24A3, SLC26A9, SLC5A1, SLC7A11, SLC7A2, SLC9A3, SLFN13, SLPI, SORBS1, SPINK5, SPINT1, SPINT2, SPRR1B, SPRR2A, SPRR2E, SPRR3, SPTA1, SPTBN2, SSC5D, ST14, ST6GALNAC2, ST8SIA5, STAB2, STK32B, STOX1, STXBP6, SULT1B1, SV2B, SYN3, SYTL1, TACSTD2, TBX1, TBX4, TCEAL7, TDRD7, TFAP2B, TGFA, TGM1, THBS3, TIMP2, TLR5, TM7SF2, TMEM154, TMIE, TMPRSS11A, TMPRSS11D, TMPRSS13, TMPRSS2, TMPRSS4, TNFRSF21, TNFSF10, TNN, TNS4, TOGARAM2, TOX2, TP63, TPD52L1, TPPP3, TPRG1, TRIM29, TRIM36, TRIM47, TRIM71, TTC22, TUBA4A, UNC13A, UNC5D, USP53, VAMP8, VAV3, VLDLR, VNN1, VWDE, XDH, XKR5, XPNPEP2, ZNF185, ZNF469, ZSCAN31
